Paper: PMC9421257
Gene lists read by software from the paper's tables and supplementary files (Rummagene). Names were converted to human gene symbols, whatever the organism studied; row order is not kept.

Column: Table1.xlsx-name_id_3-gene
Caption: Click here for additional data file
Genes (718): AADAC AARD ABCA10 ABCA4 ABCA8 ABCC12 ABRA ACOXL ACSM1 ACTL8 ACTN2 ADAMTS20 ADAMTS8 ADGB ADGRA1 ADGRB3 ADGRG3 ADH1A ADH1B ADRA1A ADRB1 AGBL2 AKAP14 ALB ALKAL2 AMY1B AMY2B ANGPT4 ANGPTL5 ANGPTL7 ANKFN1 ANKK1 ANKRD18B ANKRD24 ANKRD34B ANKRD36C ANKRD66 ANKS1B ANKUB1 ANTXRL APOB APOBEC4 AQP10 ARHGEF4 ARMC3 ARMH2 ARPP21 ASCL4 ASPA ATP13A4 ATP1A2 ATP1A4 ATP2B3 B3GAT1 B4GALNT2 BAAT BARX1 BCAN BEST3 BPI BPIFB4 BRINP1 C10orf105 C10orf67 C10orf90 C11orf97 C14orf180 C16orf96 C19orf67 C1QTNF7 C1orf141 C1orf146 C1orf87 C22orf15 C2orf92 C6orf118 C7orf57 C8orf34 C8orf74 CA1 CA10 CA3 CA7 CABCOCO1 CACNA1G CACNB4 CACNG1 CAPN3 CAPSL CASP12 CASQ1 CASQ2 CASR CATSPER4 CATSPERD CATSPERE CAV3 CC2D2B CCDC170 CCDC175 CCDC180 CCDC194 CCDC30 CCDC33 CCDC42 CCDC60 CCL14 CCL16 CCNP CCR6 CD1A CD1B CD1E CD207 CD300LG CDH2 CDH20 CDH22 CDHR4 CDK15 CDK5R2 CEACAM8 CELF6 CFAP100 CFAP107 CFAP206 CFAP210 CFAP221 CFAP276 CFAP299 CFAP43 CFAP46 CFAP47 CFAP52 CFAP57 CFAP58 CFAP61 CFAP65 CFAP70 CFAP73 CFAP77 CFAP90 CFAP91 CGA CHAD CHRM1 CHRNA2 CHRNA9 CHRNB3 CHST5 CHST9 CIMIP1 CIMIP6 CLDN16 CLDN34 CLEC19A CLEC2L CLEC4F CLEC9A CLUL1 CLXN CMA1 CMTM5 CNGA1 CNMD CNR1 CNR2 CNTFR CNTN2 CNTN6 COL11A2 COL19A1 COL21A1 COL6A5 CPAMD8 CPNE6 CPNE9 CPO CPPED1 CPS1 CREG2 CRHBP CRYBA2 CSAG1 CST5 CTNNA3 CTXND1 CX3CR1 CYP1A2 CYP21A2 CYP2F1 CYP4A11 CYP4Z1 DCDC2B DCT DDX3Y DIO1 DIRAS3 DLEC1 DLK1 DLL3 DLX3 DMRTA2 DNAAF6 DNAH12 DNAH6 DNAH7 DNAH8 DNAH9 DNAI1 DNAI2 DNER DPP6 DPYS DRC1 DRC5 DRC7 DRD1 DRD5 DRP2 DSG4 DTHD1 DYNLRB2 DYNLT4 DYNLT5 E2F7 ECRG4 ECT2L EDDM3A EDN3 EFCAB12 EFCAB6 EFHB EFHC2 EIF1AY ENO4 ENPP6 EPB42 EPCIP EPHA5 EPPIN ERBB4 ERICH3 ERVFRD-1 ERVW-1 ESPL1 ETNPPL F11 FABP2 FADS6 FAM153A FAM170A FAM187B FAM216B FAM221B FAM222A FAM81B FAT3 FBN3 FCAMR FCER1A FCGBP FCRL1 FFAR1 FGA FGB FGF10 FGL1 FLACC1 FOXI1 FOXI2 FPGT-TNNI3K FRMPD4 FSD2 FXYD1 FXYD4 GADL1 GAL GALNT16 GALNT4 GAS2L2 GASK1A GATA1 GATA5 GBX2 GCNT4 GDAP1L1 GDF5 GDF7 GFI1B GFRA1 GFY GGTLC1 GGTLC2 GGTLC3 GHRL GIP GJA9 GLB1L3 GLDC GLIPR1L2 GLP1R GLP2R GLYATL2 GNG4 GNRHR GOLGA8N GOLGA8O GPM6A GPR12 GPR179 GPR33 GPR37L1 GRIA1 GRID2 GRIK4 GRIN2A GRM3 GSG1L GSTA5 GSTT2 GUCA1A H1-7 HAND1 HAO2 HASPIN HBG2 HCRTR1 HEMGN HEPACAM HES7 HFM1 HHATL HHIP HHIPL2 HHLA2 HLF HMCN2 HMGCLL1 HOXB8 HOXB9 HOXD1 HPR HPSE2 HS3ST4 HTR3C HTR4 IFITM5 IGF2BP1 IGFBP1 IGSF9B IHO1 IL17C IL2 IL22RA2 IL5RA IMPG1 INHA INSL4 IQUB IRX6 KCNA10 KCNA4 KCNA5 KCNB1 KCNF1 KCNJ3 KCNK9 KCNMB4 KHDC1L KIAA0408 KIAA2012 KIF14 KIF4B KIF6 KIR2DL1 KLHL33 KLK6 KRT2 KRT32 KRT6A KRT6B KRT6C KRT78 KRTAP29-1 LBP LCN1 LCN15 LCN6 LCT LEFTY2 LHCGR LHFPL1 LHFPL4 LHFPL7 LOC102724197 LRIT3 LRRC18 LRRC31 LRRC36 LRRC52 LRRC7 LRRC71 LRRC74B LRRN3 LRRTM1 LTC4S MAB21L1 MAB21L2 MAGEA6 MAGEC2 MAGEE2 MAMDC2 MAP3K19 MAPK10 MAS1L MC2R MC5R MCM10 MEGF11 MEIKIN MESP2 METTL21C MIA MMEL1 MOGAT2 MORN5 MRAP MROH7 MROH9 MS4A15 MS4A2 MS4A4E MSI1 MSTN MUSK MYBPC2 MYBPHL MYCBPAP MYEOV MYH2 MYL3 MYMK MYOC MYOCD MYOZ1 NECAB1 NECAB2 NEK10 NEK5 NEXMIF NIPAL4 NKAIN1 NKX1-2 NKX2-3 NLGN4Y NLRP9 NMBR NME9 NMRK2 NPFFR1 NPW NR0B1 NT5C1A NTRK2 NTRK3 NUP210L NWD1 OBP2A ODAD1 ODAM OGN OLIG1 OMG OPRK1 OR13J1 OR14L1 OR2AE1 OR4C6 OR51E1 OR52N4 OR5K2 OSTN OTC OTOGL OVCH2 P2RX2 P2RX3 P2RY12 PACRG PAEP PBK PCDH11X PCDH15 PCDH20 PCDHA6 PCDHB1 PCSK1 PDE10A PDX1 PDZRN4 PENK PGBDF PI16 PITX2 PITX3 PKP1 PLD4 PLIN1 PLP1 PLPPR5 PNMA8C PON1 POPDC3 POU3F2 PPIAL4H PPP1R42 PPP2R2C PRG4 PRR20G PRR32 PRSS37 PRSS54 PRSS57 PTCHD1 PTGFR PTHLH PTPN5 PTPRN PTPRQ PTPRT PZP RAB3B RAB44 RANBP3L RASGRF1 RBP2 RCAN2 RCOR2 RD3 REEP1 REN RETNLB RFPL2 RGMA RGS13 RGS20 RGS22 RGS6 RHOXF1 RIC3 RNASE10 RNASE13 RNF175 RNF183 ROBO2 RPL3L RS1 RSPH10B2 RSPH14 RSPH4A RSPO1 RSPO2 RUFY4 RUMY1 RUMY2 RUMY3 RUMY4 RUNDC3A RXFP2 RXRG S100A7 SACK1F SAXO2 SBK2 SBK3 SBSN SCGB2A1 SCN11A SCN1A SCN7A SCTR SDR42E2 SEC14L3 SERPINA3 SERPINB10 SERPINB4 SERPINB5 SERPIND1 SERPINI2 SERTM1 SGCG SH2D5 SHH SHISA3 SHISA6 SLC10A1 SLC14A1 SLC15A2 SLC17A1 SLC1A7 SLC22A10 SLC22A9 SLC25A21 SLC27A6 SLC30A2 SLC5A12 SLC5A9 SLC6A13 SLC6A17 SLC6A4 SLC7A10 SLC9C2 SNTN SORCS1 SOSTDC1 SP8 SPAG6 SPAG8 SPATA4 SPDYE4 SPEF2 SPINK2 SPINK7 SPINK9 SPMIP2 SPMIP6 SPMIP8 SRL STAC2 STMND1 STOML3 STRIP2 STXBP5L SULT1E1 SYNDIG1L SYNPR TAF1L TAFA1 TCEAL2 TEDDM1 TEKT1 TEKT2 TEKT3 TEKT4 TERB1 TESMIN TEX19 TEX26 TFF1 THBS4 TLL2 TM4SF19 TMCO2 TMEFF2 TMEM100 TMEM130 TMEM132C TMEM212 TMEM232 TMEM252 TNFSF11 TNNI3K TOGARAM2 TPPP2 TRIM40 TRIM63 TRIM71 TRPC5OS TRPM1 TRPV6 TSPAN19 TSPYL6 TTC16 TTC23L TTC29 TTC34 TTLL10 TTLL9 TTN TTPA TUBA4B TXNDC2 UCN2 UGT2B15 UNC13A UNC13C UNC45B UPP2 UROC1 USP44 USP6 VEGFD VGF VIL1 VIP VRTN VWA3A VWA3B VWA5B1 WDR38 WDR49 WDR93 WFDC6 XIRP1 ZBBX ZBTB20 ZFY ZMAT4 ZMYND10 ZNF280A ZNF474 ZNF488 ZNF536 ZNF540 ZNF559-ZNF177 ZPBP ZSCAN4
